Gene lists read by software from the paper's tables and supplementary files (Rummagene). Names were converted to human gene symbols, whatever the organism studied; row order is not kept.

Genes (13): PYY CXCL10 C3 CXCL2 S1PR4 SSTR3 CXCR6 CXCL11 CXCL9 SAA1 CCL4 CXCR3 CCR9
Column: JCMM-24-11230-s007.docx-1-Gene; JCMM-24-11230-s007.docx-2-gene
Caption: in a flow chart (Figure 1), and the clinical data were arranged in Table **S1**  Table S1‐S4  Click here for additional data file

Paper: PMC7576232
